Paper: PMC3271037
Source: Rummagene, which extracts columns of genes from supplementary tables. Genes are given as human symbols even where the study used another organism, and not in the table's order.

Column: 1759-8753-2-15.pdf-5-5_flanking_gene; 1759-8753-2-15.nxml--5_flanking_gene
Caption: The pT**2**  Integration site analysis for remobilized progeny from 7M HoppersPHF20EMILIN3NDFIP2MDS1GBP3-
Genes (5): EDEM2 MYNN SPRY2 EMILIN3 GBP3

Column: 1759-8753-2-15.pdf-5-3_flanking_gene; 1759-8753-2-15.nxml--3_flanking_gene
Caption: The pT**2**  Integration site analysis for remobilized progeny from 7M HoppersPHF20EMILIN3NDFIP2MDS1GBP3-
Genes (5): PHF20 GBP3 MECOM NDFIP2 EMILIN3
